Paper: PMC10937436
Gene lists read by software from the paper's tables and supplementary files (Rummagene). Names were converted to human gene symbols, whatever the organism studied; row order is not kept.

Column: fonc-13-1229227.nxml-Table_1-Gene
Genes (5): CYTL1 NTRK2 ZNF683 FLRT2 PRSS41

Column: DataSheet_1.docx-0-IRG1
Genes (50): CTSE VEGFA TYK2 BLNK IFNAR2 CMTM8 JAG2 PDGFD OASL A2M PLSCR1 EGFR OAS1 LRP1 SEMA4D RFXANK KDR MAPK1 TCF7L2 BPHL CARD11 CXCL11 CMTM7 IL18 BIRC5 TLR2 LTBP2 MICA PSMD11 VCAM1 IL1B TGFB3 RIGI CXCL13 EDNRB IFNGR1 CSK NEDD4 GBP2 ZC3HAV1L FPR1 APOD KITLG CCL13 APLNR APOBEC3G PIK3CA CXCL10 PSMD10 DCK

Column: DataSheet_1.docx-0-IRG2
Genes (45): LTBP2 GZMB TNFRSF1B CKLF MAP2K1 BID PAK1 IGF2R IRF9 PTN BLNK PTGER4 ICAM2 EGFR INSR OSMR ITGB2 PDK1 CDK4 MAP3K8 NAMPT TNFRSF14 SDC3 PTX3 LYN PRF1 OAS1 TNFSF15 THRB LCK TNC CD40 GMFB MMP9 CD3D TNFSF13B DKK1 KDR LTBP1 PPARG PGF VAV3 PTHLH CMTM8 IRF3
